Source: Rummagene, which extracts columns of genes from supplementary tables. Genes are given as human symbols even where the study used another organism, and not in the table's order.

Genes (421): ABCC3, ABHD16A, ABLIM2, ABTB2, ACSF2, ACSL1, ADA, ADAD2, ADAMTS13, ADAMTS19, ADCY6, ADCY9, ADGRD1, ADIPOR1, AGAP1, AGMO, AKAP1, ALDH4A1, ALKBH2, ANGPT1, ANKFY1, ANKH, ANKRD13A, ANKRD52, ANKS6, ANO4, AP5M1, ARHGAP11B, ARHGAP12, ARK2N, ARPP19, ASCC2, ASS1, ATAD3B, ATG16L1, ATL3, ATP10A, ATP11A, ATP9B, ATRNL1, AXL, AZIN1, BCL2A1, BRD2, BTRC, BZW1, C13orf42, C6orf89, CABLES1, CACNA1H, CAMTA1, CASQ2, CCDC136, CCDC138, CCDC68, CCDC69, CCDC88A, CCSER1, CDH13, CDH20, CDH4, CDK11B, CDK2AP1, CEP135, CFDP1, CHCHD3, CHRM3, CHST8, CHST9, CHTF18, CILP2, CLASP2, CLK1, CLN8, CLPTM1, CLPTM1L, CLSTN1, CLTC, CLTCL1, CNIH1, COL21A1, COLGALT2, COX6C, CPLX2, CPT2, CRB1, CREB1, CREB3L1, CREBRF, CREG2, CSMD2, CTBP1, CTNNA2, CTSO, CUX2, CWF19L2, CYP27A1, CYP46A1, CYP4V2, DAPK3, DCAF10, DCBLD2, DDI2, DDX27, DENND3, DENND5B, DHRS7C, DHX33, DISP2, DLG1, DLGAP4, DLX5, DMAC1, DMRT2, DMTF1, DNMT3B, DOCK10, DRG1, DSCAM, DUOX1, DUSP12, DYNC1LI1, EDIL3, EFNA5, EGFL8, EIPR1, ELFN1, EMC4, ENTPD2, ENY2, EPC2, EPHA4, EPO, ERI1, ESPN, ETNPPL, EVL, EXOC4, FAM174B, FAM177A1, FAM193A, FANCA, FAR2, FARP1, FARSB, FBXL7, FBXW11, FDPS, FEZF1, FNDC1, FNDC3A, FRMD4A, FUBP1, GABRB1, GABRR3, GAL3ST2, GALC, GEMIN4, GHRHR, GIMAP7, GLUL, GNG7, GOT2, GPM6A, GPRC5B, GPX4, GRM1, GSG1, GTPBP4, H3C6, H4C3, H4C5, HAND1, HDAC4, HDC, HERC3, HK1, HMGCR, HNRNPA3, HNRNPM, HOXA9, HSD17B11, HSPA4, HSPA6, HTR1F, IBTK, ID3, IGFBP3, INPP5A, INSIG2, IPO8, ITFG2, JAK1, KAT6B, KCNC2, KCNJ5, KCNU1, KCTD14, KDSR, KHDRBS3, KIF13A, KLHL2, KNDC1, LAMA3, LAMA5, LAMP5, LDLRAD3, LGALS1, LGALS3, LIN54, LPP, LRIG1, LRP5, LRRC8B, LRRC8E, LSM5, LTBP4, LUC7L, LYLDT1, LYST, MACF1, MAD1L1, MAGI3, MANBAL, MAP2K5, MARCKSL1, MED15, MED23, MEIS3, METTL4, MGAM, MGARP, MICOS10, MIGA1, MOCOS, MOV10, MTFR2, MTMR11, MTMR2, MUC21, MYADML2, MYB, MYH10, MYO1E, MYOM2, MYT1L, NADK, NAGA, NBEAL1, NCALD, NCOA6, NCOR2, NEBL, NELL1, NFIX, NFKB1, NOTCH3, NPTN, NR2F6, NR3C1, NSG1, NT5DC3, NUDCD3, NUP205, OLFM1, OPCML, OSBPL11, OSBPL3, OSBPL9, OTUD6B, PACC1, PACS2, PAK6, PAPLN, PBLD, PCYT1A, PDZD2, PELI1, PES1, PEX5L, PFKP, PGAP6, PHF1, PHF13, PHF2, PI3, PICALM, PIK3CD, PITPNM2, PKD1L2, PKD2, PKIG, PLEKHA5, PLEKHM2, PLXNA1, POMT2, POU6F2, PPP1R9B, PRDM12, PRDM16, PRR13, PRR4, PRSS21, PSMA3, PTGER4, PTPN14, PTPN23, PTPRN2, RAB38, RAB6B, RAP1GDS1, RAPGEF4, RARRES1, RASA1, RASAL1, RASGRP1, RBMS3, REPIN1, RFC1, RFX2, RGS6, RNF216, RPL37, RPP21, RPS6KL1, RPS9, RUBCNL, SAMD4A, SCAF1, SDF4, SERINC5, SFXN5, SGCZ, SH2D4A, SH3BP2, SH3GL3, SH3RF3, SIM1, SLC12A8, SLC29A2, SLC38A11, SLC44A4, SLC49A3, SLC9A2, SLC9A3, SMARCA2, SMARCD3, SMIM14, SNAP91, SND1, SNX9, SOAT1, SOCS2, SOX12, SPAG5, SPC25, SRF, SRGAP1, SRSF4, SRSF7, SS18L2, SSBP3, ST3GAL6, STK39, STOX2, SUN1, SWAP70, SYF2, SYNPO2, TACR1, TAS2R60, TBC1D14, TBC1D16, TBC1D23, TBX4, TEAD1, TFG, TGFB2, THOC5, TJP1, TJP2, TLE2, TMEM132D, TMEM263, TMEM50A, TMSB10, TNFRSF21, TNIP3, TRAK2, TRAP1, TRIM27, TRIO, TRIP12, TRPM1, TRPM6, TSPAN12, TTC28, TTLL11, TUBB2A, UBAP1, URGCP, USP10, USP2, VAMP8, VPS37C, VRK2, VSIG10L, VTI1B, WIPF1, WRAP73, YJU2, YOD1, ZBTB35, ZDHHC14, ZFP41, ZNF423, ZNF619, ZNF706, ZNF74, ZNF77, ZZZ3
Column: 12920_2023_1707_MOESM6_ESM.xlsx-S_Table2-Unnamed_5
Caption: to the COVID-19 pandemic during pregnancy (triangles). Linear regression analysis of CTL (n = 1**2**)  Additional file 6: Supplementary Table S2. Differentially methylated probes and annotated genes between pre-pandemic and pandemic newborns

Genes (386): ABHD16A, ABLIM2, ABTB2, ACSF2, ACSL1, ADA, ADAD2, ADAMTS13, ADAMTS19, ADCY9, ADGRD1, AGMO, ALCAM, ALDH3A2, ALKBH2, ALMS1, ANGPT1, ANK2, ANKFY1, ANKH, ANKRD13A, ANKRD52, ANKS6, ANO2, ANO4, ANXA2, AP5M1, APBA1, ARHGAP11B, ARHGAP12, ARHGDIB, ARK2N, ARPP19, ASCC2, ASS1, ATAD3B, ATG4D, ATL3, ATP10A, ATP11A, ATP9B, ATRNL1, AZIN1, BCL2A1, BMP10, BRD2, BTRC, C13orf42, C6orf89, CACNA1H, CAMTA1, CASQ2, CCDC136, CCDC68, CCDC69, CCDC88A, CCND1, CCNG1, CCR6, CCSER1, CDH13, CDK2AP1, CEMIP, CEP135, CFDP1, CHCHD3, CHRM3, CHST8, CHST9, CLASP2, CLK1, CLN8, CLPTM1, CLPTM1L, CLSTN1, CLTC, CLTCL1, CNIH1, COLGALT2, COX6C, CPLX2, CPS1, CPT2, CRB1, CREB3L1, CREBRF, CREG2, CSMD2, CST6, CTBP1, CWF19L2, CYP4V2, DAPK3, DCAF10, DCBLD2, DCTN2, DDAH1, DDI2, DDX27, DENND3, DENND5B, DHRS7C, DHX33, DIP2B, DISP2, DLC1, DLX5, DMAC1, DMRT2, DOCK10, DUSP12, EDIL3, EDN3, EFNA5, EIPR1, ELFN1, ENTPD2, EPHA4, EPO, ERI1, ESPN, ETS1, EVL, FAH, FAM177A1, FANCA, FAR2, FARP1, FBXL7, FBXW11, FDPS, FLVCR2, FNDC1, FRMD4A, FSTL4, GABRB1, GABRR3, GALC, GHRHR, GIMAP7, GJA3, GLUL, GOT2, GPM6A, GPRC5B, GPX4, GRID1, GRM1, GSG1, GTPBP4, H4C3, H4C5, HACL2, HAND1, HDAC4, HDC, HERC3, HK1, HMGCR, HNRNPM, HSD17B11, HSPA5, HSPA6, HTR1F, IBTK, ID3, IGFBP3, INPP5A, INSIG2, IPO8, ITFG2, JAK1, KAT6B, KCNC2, KCNJ5, KCNU1, KCTD14, KHDRBS3, KLHL2, LAMA3, LAMA5, LAMP5, LANCL2, LGALS3, LIN54, LMNA, LMNTD1, LPP, LRIG1, LRP5, LTBP4, LUC7L, LYLDT1, MACF1, MAD1L1, MAGI3, MANBAL, MAP2K5, MARCKSL1, MAST4, MED15, MED23, MEIS3, METTL4, MGAM, MGARP, MICAL2, MIGA1, MTFR2, MTMR11, MTMR2, MUC21, MYB, MYH10, MYOM2, MYT1L, N4BP2L2, NADK, NAGA, NCALD, NCOR2, NEBL, NELL1, NFKB1, NPHP1, NR2F6, NR3C1, NUDCD3, NUP205, NXPH3, OSBPL11, OSBPL9, PACC1, PACS2, PALLD, PAPLN, PAX6, PBLD, PC, PCSK9, PDE9A, PDZD2, PELI1, PES1, PFKP, PHF1, PHF13, PHYHIP, PI3, PICALM, PKD1L2, PKD2, PKIG, PLCE1, PLCH1, PLEKHA5, PLEKHG4, POP4, POU6F2, PPP1R11, PPP1R9B, PPP3CC, PRDM12, PRDM16, PRR13, PRSS21, PRTFDC1, PSMA3, PSMC4, PTGER4, PTPN14, PTPN23, PTPRN2, RAB38, RAB6B, RAP1GDS1, RAPGEF4, RASA1, RASAL1, RASGRP1, RBMS3, REPIN1, RFC1, RFESD, RFX2, RGS12, RHOBTB2, RHOG, RNF216, RPL37, RPP21, RPP30, RUBCNL, SAMD4A, SCAF1, SCAPER, SEC14L1, SFXN5, SGCZ, SH2D4A, SH3GL3, SH3RF3, SIM1, SLC12A8, SLC1A5, SLC23A1, SLC29A2, SLC38A11, SLC44A4, SLC9A2, SLC9A3, SLFN13, SMARCA2, SMARCD3, SMIM14, SND1, SNX9, SOCS2, SOCS3, SORCS2, SOX12, SPC25, SRF, SRSF4, SRSF7, SS18L2, SSBP3, ST3GAL6, STAM, STK32C, STK39, STX1A, SUN1, SWAP70, SYF2, TBC1D16, TBX4, TEAD1, TJP2, TLE2, TM7SF3, TMEM132D, TMEM263, TMEM50A, TMSB10, TNFRSF21, TNIP3, TPRG1, TRAK2, TRANK1, TRAP1, TRIL, TRIM55, TRIO, TRIP12, TRPM1, TRPM6, TSPAN12, TTC28, TTLL11, TUBB2A, UBAC1, UBAP1, UBE2I, URGCP, USP10, USP2, UTP6, VAMP8, VCL, VCPIP1, VPS37C, VRK2, VSIG10L, WIPF1, WRAP73, XKR4, YJU2, YOD1, ZFP41, ZNF3, ZNF423, ZNF619, ZNF706, ZNF74, ZZZ3
Column: 12920_2023_1707_MOESM9_ESM.xlsx-S_Table5-Unnamed_5
Caption: timing of pregnancy and CTLs identified 462 unique DMPs (632 total probes; Supplemental Table S**5**)  Additional file 9: Supplementary Table 5. Sites of differential methylation between early and late 2020 pandemic newborns

Genes (666): ABCA13, ABHD16A, ABI1, ABLIM2, ABTB2, ACBD5, ACSF2, ACSL1, ADA, ADAD2, ADARB1, ADCY6, ADCY9, ADGRD1, ADIPOR1, ADRA1D, AGAP1, AGFG1, AGMO, AHNAK, AKAP1, AKAP8L, ALDH4A1, ALKBH2, ALKBH6, ANGPT1, ANK2, ANKFY1, ANKH, ANKRD52, ANKS6, ANO2, ANO4, AP1AR, AP5M1, APH1B, ARHGAP11B, ARHGAP12, ARHGEF3, ARHGEF38, ARID1B, ARID5B, ARK2N, ARPP19, ARRDC2, ASCC2, ASCC3, ASIC4, ASS1, ASXL3, ATAD3B, ATG4D, ATL3, ATP10A, ATP11A, ATP8A2, ATP9B, ATRNL1, AXIN1, AXL, AZIN1, B3GNT9, BABAM2, BCL11B, BCL2A1, BMP2K, BRD2, BTNL2, BTRC, BZW1, C11orf65, C11orf87, C13orf42, C2orf76, C2orf80, C6orf89, CABLES1, CACNA1H, CACNG4, CAMTA1, CASQ2, CCDC138, CCDC181, CCDC68, CCDC69, CCDC88A, CCNY, CCSER1, CDH13, CDH18, CDH20, CDH4, CDK12, CDK2AP1, CDK8, CENPK, CEP135, CEP295, CERS3, CHCHD3, CHD6, CHLSN, CHRM3, CHST3, CHST8, CHST9, CLASP2, CLCN3, CLEC16A, CLK1, CLMB, CLN8, CLPTM1, CLPTM1L, CLSTN1, CLTC, CLTCL1, CNIH1, CNTN4, COG2, COL11A2, COL21A1, COLGALT2, COMMD3, COX6C, COX7B2, CPLX2, CPT1A, CPT2, CRB1, CREB1, CREB3L1, CREBRF, CREG2, CRISP3, CSMD2, CTBP1, CTNNA2, CTPS1, CTSO, CWF19L2, CYP27A1, CYP46A1, CYP4B1, CYP4V2, CYTIP, DAB2, DACH1, DAPK3, DCAF10, DCBLD2, DCTN2, DDI2, DDO, DDX27, DENND3, DENND5B, DHCR24, DHRS4L2, DHRS7C, DHX33, DISP2, DLG1, DLX5, DMAC1, DMRT2, DMTF1, DNAH10, DNAJC12, DNMT3B, DOCK10, DOCK9, DPP6, DRG1, DSCAM, DSE, DUOX1, DUSP12, DUSP16, DUSP19, DVL3, DYNC1LI1, E2F1, EBF1, EDIL3, EFNA5, EFNB2, EGF, EGFL8, EHF, EIF4G2, EIPR1, ELAC2, ELFN1, EMC4, EML2, ENDOG, ENTPD2, ENY2, EPC2, EPHA4, EPN3, EPO, ERI1, ESPL1, ESPN, ESR1, ETNPPL, ETS1, ETV1, ETV3, EVL, EXOC2, EXOC4, EXOC7, FADD, FAH, FAM174B, FAM177A1, FAM193A, FAM20A, FANCA, FARP1, FARSB, FASN, FBH1, FBXL7, FBXO7, FBXW11, FCRL4, FDPS, FH, FNDC1, FNDC3A, FOXG1, FRMD4A, FRY, GABBR1, GABRA5, GABRB1, GABRR3, GAL3ST2, GALC, GALT, GAR1, GEMIN4, GFPT1, GHRHR, GIMAP7, GLI3, GLUL, GNG7, GOT2, GPM6A, GPR160, GPR180, GPRC5B, GPX4, GRIN2A, GRIP1, GRM1, GRTP1, GSC, GSG1, GSG1L, GSTA1, GTPBP4, GTPBP8, H3C6, H4C5, HAND1, HDC, HEG1, HERC3, HIF1A, HIVEP2, HK1, HLA-DOA, HMGCR, HNRNPA3, HNRNPM, HOXA9, HOXC4, HSD17B11, HSPA5, HSPA6, HTR1F, IBTK, ID3, IFT56, IGF1R, IGFBP3, IL1R2, IL23R, ILF2, INPP5A, INPPL1, INSIG2, IPO8, IQGAP1, ITFG2, ITPKB, ITPR2, IWS1, JARID2, KANK1, KAT6B, KATNA1, KCNC2, KCNH1, KCNIP4, KCNMB4, KCNU1, KCTD14, KDSR, KHDRBS3, KIF13A, KIF26B, KLHL2, KMO, KNDC1, KXD1, LAMA3, LAMA4, LAMA5, LAMP5, LCOR, LDLRAD3, LEF1, LGALS3, LIN54, LIN7B, LMF1, LMO3, LPP, LRIG1, LRMDA, LRP1B, LRP5, LRPAP1, LRRC36, LRRC8B, LSM5, LTBP4, LYLDT1, LYPD6, LYST, MACF1, MACROD1, MACROD2, MAD1L1, MAGI3, MANBAL, MAP2K1, MAP2K5, MAP2K7, MAP4K5, MAPKAPK5, MARCKSL1, MED10, MED23, MEIS2, MEIS3, METTL4, MFAP1, MGAM, MGARP, MICOS10, MMP9, MOCOS, MOSMO, MOV10, MS4A13, MTFR2, MTMR11, MTMR2, MUC21, MYADML2, MYCT1, MYH10, MYO1E, MYO9A, MYOM2, MYT1L, NADK, NAGA, NBEAL1, NCALD, NCAM2, NCOA6, NCOR2, NDUFA12, NEBL, NECAP2, NELL1, NFIA, NFIX, NOTCH3, NPTN, NR2C1, NR2F6, NR3C1, NSG1, NT5DC3, NTM, NTRK2, NUDCD3, NUP205, NWD2, OBSCN, OLFM1, OPCML, OR1L4, OSBP, OSBPL11, OSBPL1A, OSBPL9, PACC1, PACS2, PAK2, PAK6, PALLD, PAPLN, PCDH9, PDE1A, PDE1C, PDE5A, PDLIM5, PDZD2, PELI1, PES1, PEX5L, PFKP, PGAM1, PHF1, PHF11, PHF13, PHF2, PI3, PICALM, PIK3CD, PITPNM2, PITRM1, PKD1L2, PKD2, PKIG, PKM, PLCG1, PLCZ1, PLEKHA5, PLEKHM2, PLK4, PLXNA1, POMT2, POU6F2, PPA2, PPM1G, PPP1R12A, PPP1R9B, PPP2R1A, PRDM12, PRDM16, PRKCQ, PRKCZ, PROX1, PRPF8, PRR23B, PRR4, PSMA3, PTGER4, PTPN14, PTPN23, PTPRN, PTPRN2, PUM1, PUM2, PXN, PYM1, RAB32, RAB38, RAB3GAP2, RAB6B, RAP1GDS1, RAP2B, RAPGEF4, RARRES1, RASA1, RASAL1, RASGRP1, RBM34, RBM46, RBMS3, RBPJ, RELA, REPIN1, RFC1, RFX2, RGMB, RIOK1, RIOK3, RNF216, RNFT1, RPL37, RPP21, RPS6KA2, RPS6KL1, RPS9, RSPO3, RUBCNL, S1PR1, SALL3, SAMD4A, SANBR, SCAF1, SCTR, SCUBE1, SDF4, SFXN5, SGCZ, SH2D4A, SH3BP2, SH3GL3, SH3RF3, SH3TC1, SHISA9, SIGLECL1, SIM1, SLC12A6, SLC12A8, SLC25A39, SLC25A46, SLC29A2, SLC38A11, SLC49A3, SLC66A2, SLC7A11, SLC9A2, SLC9A9, SLFN13, SLFN5, SMAD3, SMARCD3, SMC4, SMG6, SMIM14, SMOC2, SNAP91, SND1, SOAT1, SOCS2, SOCS3, SORL1, SOX11, SOX12, SOX5, SP4, SPAG5, SPC25, SPTBN2, SPTBN4, SREBF1, SRF, SRGAP1, SRPK2, SRSF4, SRSF7, SSBP3, ST3GAL6, STAM, STK11IP, STK39, STOX2, STXBP3, SUGCT, SULT1E1, SUN1, SWAP70, SYF2, SYNPR, SYTL2, TAB2, TACR1, TAF12, TANGO6, TAX1BP1, TBC1D16, TBCA, TBCC, TBCK, TEAD1, TECR, TFG, TFIP11, TGFB2, THADA, THOC5, THUMPD2, TJP1, TJP2, TMEM132D, TMEM218, TMEM263, TMEM50A, TMSB10, TMX1, TNFAIP8, TNFRSF21, TNIP3, TNRC18, TNRC6B, TNXB, TPRG1L, TRAK2, TRAP1, TRIM27, TRIP12, TRIP6, TRPM1, TRPM6, TSC22D1, TSPAN12, TSPAN14, TTC28, TTLL1, TUBB2A, TUBGCP6, UBAP1, UBN1, UBP1, UQCRB, URGCP, USP10, USP2, UTP6, VAMP8, VILL, VIPR2, VMP1, VPS37C, VRK2, VSIG10L, VTI1A, VTI1B, WDR59, WFS1, WRAP73, XKR4, XXYLT1, YJU2, YOD1, ZBTB35, ZC3H18, ZDHHC14, ZFP41, ZMYM1, ZNF133, ZNF143, ZNF165, ZNF35, ZNF423, ZNF619, ZNF671, ZNF74, ZNF740, ZNF77, ZZZ3
Column: 12920_2023_1707_MOESM9_ESM.xlsx-S_Table5-Unnamed_18

Genes (254): ABCF2, ACSS1, ACTL6A, ADAMTS14, ADCY6, ADK, ALB, APOA5, ARAP2, ASIC2, ASPNAT, ASXL3, ATRNL1, B4GALNT3, BAIAP2, BDNF, BEGAIN, BIRC6, BNIP3L, BRSK2, C1orf167, C2orf68, C8orf48, CACNA1D, CALY, CARD10, CARD11, CATSPERG, CBLN4, CCNI2, CD9, CDC42, CDH15, CDK6, CDK8, CELF5, CHAC1, CHST8, CLSTN1, COL5A1, COQ8A, CR1L, CRCP, CRISPLD2, CRLF1, CRLF3, CRY2, CRYBG2, CTNNA3, CYP26B1, CYP2S1, DCAF5, DCXR, DEDD, DGKA, DHCR24, DHRS4L2, DLGAP1, DNAAF3, DNAH2, DNMT1, DPYSL2, DPYSL5, E2F4, EP400, EPS15L1, ERO1A, ESYT3, ETV7, EXPH5, FAIM, FAM110C, FAM91A1, FBN2, FBXO22, FLYWCH2, FOXF1, FRMD6, FZD8, GNAS, GNG7, GOLGA1, GPR62, GRINA, GSK3B, GSX2, GTF2A1, HDAC2, HELZ, HEXD, HEXIM1, HLA-C, HOXD11, HPS4, HSD11B2, HSPA6, IFNAR1, IGSF22, INPP5A, INSL3, IRF2, IRS2, ITGA6, ITGAV, JAK1, JAKMIP1, JMY, KCNQ5, KCP, KDM2A, KIAA1549L, KISS1R, KLF12, KLF7, LBX2, LGALS3, LGI2, LINGO3, LOXL1, LRP6, MAB21L4, MACROH2A2, MAN1A1, MAP1LC3A, MAP3K1, MAP4K4, MDGA2, MEX3B, MGARP, MIF, MRAS, MRFAP1, MTCL1, MXI1, MYADML2, NAALADL2, NCS1, NDUFA6, NELFB, NGFR, NICOL1, NIPA1, NIPSNAP1, NPHP4, NPR3, NR3C1, NRG2, NUDT12, NUDT3, NYAP1, OCA2, OPRD1, OTUB1, PACSIN3, PAQR9, PAX2, PCBP4, PDE7A, PDSS1, PDZD8, PEPD, PHACTR1, PIEZO1, PIP4K2A, PKIG, PLEC, PLEKHA7, PLK5, PLPPR3, PPARGC1B, PPP2R2B, PRR16, PTEN, PTPN11, PTPRM, RAB40C, RAD50, RANBP3L, RASA3, RBBP6, RBFA, RGS11, RGS17, RIMS1, RNASEH2C, RNF213, RNF38, RPTOR, SAMD8, SCAF4, SCAPER, SHISA7, SIGLEC15, SIN3A, SIX5, SKP1, SLAIN1, SLC13A3, SLC25A1, SLC25A21, SLC26A11, SLC43A2, SLC45A4, SLX9, SMAD4, SMAD6, SNUPN, SOX21, SPINT2, SPR, SRPK2, ST7, STK35, TAP2, TBC1D10B, TBC1D14, TBC1D19, TCP11, TENT4B, TLE6, TMEM218, TMEM25, TMEM41B, TP53RK, TPRG1, TRIL, TSBP1, TTC38, TUBA1B, TUBB3, TUBGCP2, UBE3A, UBXN6, UNC45A, UNC5A, USF2, USP10, VAV2, VWA2, WDFY2, WEE1, YTHDC1, ZCCHC8, ZEB2, ZFAND1, ZFHX3, ZFPM1, ZNF143, ZNF282, ZNF469, ZNF655, ZNF787, ZNF808, ZNRF2
Column: 12920_2023_1707_MOESM9_ESM.xlsx-S_Table5-Unnamed_31

Paper: PMC10614377
